Paper: PMC11184692
Source: Rummagene, which extracts columns of genes from supplementary tables. Genes are given as human symbols even where the study used another organism, and not in the table's order.

Column: 12864_2024_10514_MOESM2_ESM.xlsx-Supplementary_table_11-Unnamed_4; 12864_2024_10514_MOESM2_ESM.xlsx-Supplementary_table_12-Unnamed_4
Genes (106): ABCC11 ACAD10 ADAM10 ALDH2 ANO7 ARHGAP42 ARHGEF7 ASXL2 ATP2B2 ATP8A2 ATXN1 ATXN2 BBX BCL11A BNC2 BRAP C1GALT1 C2CD5 CACNA1A CALN1 CAPN2 CDH13 CHODL CHST5 CNTN5 CUX1 CYP4X1 DACH1 DCAF5 DNMT3B DPYD EDAR EGFR EPAS1 FAM120B FANCA FLNB FOXJ1 FOXP1 GPR158 GRB14 GRIA1 GSDME HADHA HADHB HOMER1 INPP4B JAZF1 KCNMA1 KIF3C KRT14 LIPA LONP2 MACC1 MAGI1 MAN2A2 MAT1A MERTK MGAT3 MPP7 MYH15 MYLK MYO15A MYO1D NACC2 NAV2 NCKAP1L NRXN1 NUP54 PACRG PCDH15 PCSK5 PJA2 PLPPR1 PRDM6 PTPN14 RAB31 RABEP1 RBFOX1 RBM20 SELP SEM1 SLC15A1 SLC28A2 SLC35F3 SLC5A10 SLC8A3 SLC9C2 SMYD3 SOX5 STK35 SYT3 TACR1 TAL1 TCERG1 TCF15 TENM2 TESPA1 THSD4 TMEM196 TNIK TOX TPK1 VPS33B WWOX XXYLT1

Column: 12864_2024_10514_MOESM2_ESM.xlsx-Supplementary_table_13-Unnamed_3
Genes (165): ABCA1 ABCA13 ABCC4 ADAM12 ADARB2 ADCY2 AFAP1L1 ALX4 ANK2 ARHGAP42 ARL15 BAIAP2L1 BCL11B CA8 CAMK1D CARD11 CCHCR1 CDH13 CDH23 CHST1 CNTNAP2 COL22A1 COL26A1 CRHR1 CSMD1 CTIF CTNNA3 CTNND2 DEPTOR DLC1 DLG2 DNAH14 DNAH2 DNAH8 DOCK8 DPPA4 DSCAM DTNA DYTN EGFR ENPP3 ENPP6 ESRRB FAM135B FAM184A FANCA FECH FGD5 FHIT FUT8 GABRG2 GALNT18 HABP2 HAS2 HEBP2 HLA-A HLA-B HLA-C HLA-DRB5 HPCAL1 HTR2A ICA1 IFNGR2 IFT88 IL1B ITGAM ITGBL1 KALRN KANK1 KCNMB3 KSR2 L3MBTL3 LARGE1 LIPC LPAR3 LPP LRRC4C LTBP1 MACROD2 MAGI1 MAPT MDFI ME3 MGAT5B MGST1 MICB MREG MSH5 MUC22 MUCL3 MYO16 MYOM2 NAALADL2 NALF1 NCAM2 NEBL NLRP7 NOTCH4 NRXN3 NTM NXN NXPH1 OPCML OR51B5 OSBPL10 OSBPL1A PAG1 PAPPA PARVB PCDH15 PCSK5 PCYT1A PDGFD PDHX PEBP4 PGGT1B PIP5K1B PLCE1 PLCG2 PPP2R2C PRKCQ PSD3 PSORS1C1 PTGER3 PTPRD PTPRT RASGRF2 RBFOX1 RNMT RSU1 RTTN RYR2 SAXO1 SEC14L5 SEZ6L SGIP1 SGPP2 SLC7A1 SORL1 SOX5 SPACA3 SPSB1 SRC STK39 TAP1 TAP2 TBC1D2B TBC1D4 THRB TMEM9 TPK1 TRAT1 TRERF1 TRPM3 TRPM8 TSBP1 UMAD1 UNG USH2A WDR41 WWOX XKR6 XYLT1 ZKSCAN7 ZNF704

Column: 12864_2024_10514_MOESM2_ESM.xlsx-Supplementary_table_14-Unnamed_3; 12864_2024_10514_MOESM2_ESM.xlsx-Supplementary_table_15-Unnamed_4
Genes (107): ABCC11 ALPK1 ANK3 AP3B2 APBB1 ASCC2 BMP5 BPTF CACNA1A CADM2 CAMK1D CASP3 CCDC6 CD96 CENPU CNTN5 CNTNAP4 CR1 CSNK1A1 DGKH DIP2B DOCK9 ECE2 ETS1 FADS1 FADS2 FANCA FLT3 FRMD4B FSTL4 GALNT6 GJB2 HBS1L HCK HLA-DPA1 HLA-DPB1 ICA1 IKZF1 IL15RA IL18R1 INPP4B ITPRID1 JAM2 KCNJ3 KCNN2 KIF3B KRT14 L3MBTL4 LCP1 LILRA3 LILRB5 LIPC LONP2 LTBP4 MACROD2 MAP1B MAP2K2 MC1R MECOM MED22 MEGF6 MTHFR MTUS2 MYRF NACC2 NALF1 NCAM1 NPFFR1 OTOG PEX14 PFKFB3 PIK3R1 PLEKHG1 POC1B PPHLN1 PPP6R2 PRDM7 PRIMPOL PRKCQ PSORS1C1 RAD50 RNF103 SAXO1 SCN10A SLC10A1 SLC15A1 SLC2A11 SLC34A2 SLC38A3 SMIM12 SNX29 SOBP SPIRE2 STK4 TAMM41 TCF25 TMEM161B TMEM258 TMEM272 TSC22D2 VPS9D1 XKR9 ZFHX4 ZFP64 ZMAT5 ZNF276 ZNF804B

Column: 12864_2024_10514_MOESM2_ESM.xlsx-Supplementary_table_16-Unnamed_3
Genes (212): ADAMTS18 ADAMTS20 ADGRV1 ALDH5A1 ALK ANK2 ANKRD55 ARHGAP22 ARHGAP44 ARID1B ASB17 ATP10D ATP2B2 AUTS2 BCKDHB BCL2L13 BDKRB2 CABP7 CADM2 CADPS CALD1 CAMK1D CARD11 CDH13 CDK14 CEP131 CHGB CLIC5 CMTM8 CNR1 CNTNAP4 COL1A1 COL4A4 CPB1 CPLX2 CSMD1 CTIF CTNNA3 CYP4F22 DAB1 DAPK2 DBH DCTN5 DDR1 DENND1A DEPDC7 DIPK1A DNAH8 DNAI7 DOCK4 DPP10 DPYD DSCAM EFHD1 EFNA5 EGFR ERG ESR1 FAM107B FAM3D FANCA FAT4 FLT1 FMN2 FOXN3 FOXP1 FRMD6 GAS2 GAS7 GLI3 GMCL2 GNAS GOLT1B GPC5 GPC6 GRIK3 HACE1 HEXB HHAT HIPK2 HIVEP3 HLA-B HPCAL1 IGF1R IGSF21 INS INTS3 INVS IQCB1 IQGAP2 IRS2 ITGA4 ITIH5 ITPR1 ITPR2 JAKMIP1 KBTBD11 KCNB2 KCNH1 KCNJ3 KIAA1671 KSR2 LACTB LACTB2 LAMA2 LCMT1 LHX4 LRIG1 LRMDA LRP1B MCTP2 MMP16 MROH2A MSRA MTRR MYO18B MYO3B MYOM1 NF2 NFAM1 NIN NINL NKAIN3 NLRP7 NLRP8 NPAS3 OCA2 OOEP OSBPL8 PADI1 PALM2AKAP2 PALMD PDE11A PDE1C PDZD2 PHLPP1 PLD5 PLXNA4 POU2F3 PPM1K PPP1R14C PPP3CA PRC1 PRDM16 PREP PRKCB PRKN PROC PTGDR PTPRR RAB3B RAI14 RBM20 RYR2 SAG SAMD3 SASH1 SAXO1 SCD5 SCG5 SCN3B SEC13 SELP SEPTIN9 SGCZ SH3RF3 SHANK3 SHC3 SIRPB1 SLC24A4 SLC26A4 SLC26A6 SLC2A5 SLC35F1 SLC39A11 SLC51A SLC6A3 SLCO1A2 SLCO2A1 SLCO3A1 SMARCA2 SMOC2 SMYD3 SOX5 STXBP6 SUGCT SULF1 TAPBP TBC1D5 TEAD1 TGFBR2 THADA THRB TLR1 TM9SF2 TNC TP73 TPM1 TRIM9 TRIO TRPM5 VEGFA VWC2L WDR64 WDR7 WWOX XKR4 XKR6 XXYLT1 ZBTB7C ZMYM2 ZNF670
